Source: Rummagene, which extracts columns of genes from supplementary tables. Genes are given as human symbols even where the study used another organism, and not in the table's order.

Genes (210): ATP6V0D1, RPL10, STOM, BANF1, ATP6V1B2, ALAD, PSMA7, SLC7A5, ANXA7, EEF2, AHSP, HBA1, GNAI3, BROX, GPI, HSPA1A, RAB8B, PSMA6, LAMTOR1, PTPRC, PKM, TXN, ACTR2, YWHAZ, AQP1, RAB7A, RHAG, SLC40A1, RAN, ANXA3, SYNGR2, CPNE3, ACTR3, RPL18, ANXA11, CORO1A, ERMAP, STEAP3, FTH1, ITGA2B, ACTB, RAB1A, ANXA5, ATG9A, B2M, RAB10, ARPC4, SRSF2, ITGA4, H2AZ1, RPL3, TKT, CA1, CALM1, S100A8, CSE1L, CD44, GOLGA7, PTPRA, VAMP8, RAP1B, ATP6V0A1, RAB8A, CD36, HSPD1, HSPA5, GNB1, SLC11A2, CA2, PNP, CLU, ENO1, PSMB1, HSPA9, AHSG, PGD, JUP, RAC2, RAB1B, ACTN1, YWHAQ, RAB11B, BLVRB, WBP2, ATP1A1, LGALS3BP, BSG, VAMP7, PDCD6IP, HSP90AB1, GAPDH, WDR1, GABARAPL2, HBB, GNAI2, ARPC2, SNX3, YWHAE, PRDX2, FLOT2, CDC50A, EPB42, CAPZB, SLC16A1, SLC3A2, ATP1B3, FLOT1, YWHAB, FERMT3, SDCBP, RAB5B, CLTC, HNRNPK, MACROH2A1, SLC4A1, ATP5F1B, ANXA6, TFRC, ARPC1B, ATP6V0A2, RPS26, ALDOA, PFN1, VAMP3, SLC30A1, ATP6AP1, PYGL, FECH, IDH2, PGK1, ITGB1, M6PR, VCP, SLC6A9, LCP1, SERINC1, CAT, LDHA, HNRNPA2B1, ARHGDIB, DNAJB4, STX7, RPL13, OLFM4, SPTB, SLC2A4, CD59, MVP, APEH, ATP2B4, MYH9, PI4K2A, HBE1, ITIH2, CD82, TALDO1, PPIA, EWSR1, STX6, GDI2, SNRPD1, MARCHF8, FLNA, RAB14, RAB5C, SNRPD2, RPL15, CALR, ACTC1, RPL12, ARF5, RAB21, RPS2, ABCB6, SOD1, SLC43A3, SLC7A1, FN1, GNB2, NAPA, CAP1, SERPINF1, PSMA3, CDC42, TM9SF2, PRDX1, RACK1, TPI1, ATP5F1A, RHOG, ACTG1, SLC1A5, SPN, STX8, RAB35, GYPC, MSN, ANXA1, VTI1B, CLCN3, EEF1A1, RPL7, HSP90AA1, ST13, SLC2A3, S100A9, FABP5, DNAJC5, HSPA8, H1-5
Column: 41598_2018_32386_MOESM5_ESM.xlsx-sheet1-Gene_Name
Caption: its comparison with the HuRex proteome revealed more than 200 conserved proteins (Supplementary Table **S4**)  Supplementary Table S4

Genes (365): PNP, SLC2A4, FERMT3, LAMTOR1, SERINC1, AQP1, PFN1, S100A8, STX6, PGK1, PSMA1, ACTC1, F11R, S100A7, RNH1, RPL13, PSMB4, RHOG, B2M, HSP90AB1, SLC1A5, DSG1, ANXA6, ANXA3, NAP1L4, RETN, ANXA1, TMEM9B, CYBB, M6PR, ANK1, H2AC21, PSMA2, HLA-A, ATG9A, ATP1A1, STOM, TMBIM1, GYPC, LDHA, RBMX, KLKB1, SOD1, CYBRD1, H2BC11, ARF5, HPX, HSPD1, SEMA7A, SLC11A2, GNB1, PRDX1, H3C15, SNRPE, SERPINA4, GPI, ELANE, TGM3, ACTG1, CSTA, HBM, SLC2A2, BANF1, PPIA, RAB8A, RPL15, SLC30A1, VAMP7, H2AZ1, GNB2, PPBP, HLA-C, SLC2A3, CDC42, CSE1L, RAC2, S100A9, LRP1, CAT, PRSS1, MSN, ATP6V0A2, DEFA1, HPR, PSMB5, LDHB, LAMP2, PSMB1, CTSG, STX12, HNRNPU, ITGA2B, PSMA7, FTH1, DSP, SLC40A1, HBG2, FTL, LMNB1, SPRR2E, ITGB2, H3C1, MPO, HBB, DNAJC5, AZU1, RAB10, SPTB, SNRPD2, ACTB, ARPC4, GDI2, RBM15, DNAJB4, PI4K2A, SFT2D2, WDR1, CA1, PTPRC, SMIM1, PTPRA, ATRN, EHD1, APOC3, RHAG, YWHAB, VCP, SLC7A1, ENO1, RAB11B, HSP90AA1, EWSR1, ATP6V1B2, TKT, AHSG, CDSN, H2AC20, EZR, ACTR3, MVP, SYNGR2, APOL1, AMBP, HRG, CPNE3, ATP6AP1, GNAI2, GABARAPL2, CA2, CAMP, SERPIND1, FAM234B, GC, PSMA4, NUCLEOLIN, PSMB7, BASP1, FABP5, RAB7A, LCP1, SLC4A1, STEAP3, PSMA5, FLNA, AZGP1, EEF1A1, FLG, CALM1, ATP1B3, NHERF1, BSG, HBG1, S100A12, HDGF, JUP, LYZ, RHCE, SBSN, ITGAM, BLVRB, CAP1, SNRPD1, CORO1A, MYO1G, FECH, GOLGA7, HNRNPA2B1, BCAM, VAMP8, ATP6V0A1, LTA4H, MNDA, YWHAQ, KEL, CALML5, PKM, FLG2, H3-3A, RAB35, CD5, RILP, YWHAE, CLTC, RPL18, CD59, KPRP, SNRPB, SERPINF1, ATP5F1A, HSPA5, RAB1A, DCD, PSMB6, SH3BGRL3, SRSF2, VTI1B, RAB21, RAB14, ANXA11, RAB8B, RACK1, ABCB6, SLC43A1, RPS19, TXN, EPB41, TALDO1, DSC1, OLFM4, LCK, RPL3, GYG1, SLC16A1, ACTBL2, FLOT2, RPS26, GAPDH, SLC3A2, FUS, RAP1A, SHROOM3, HBD, S100A6, ILF2, CR1, YBX1, BROX, ATP7A, SLC6A9, NAPA, SERPINB1, SPN, FN1, IDH2, HNRNPK, CD82, ERMAP, ARPC1B, DNAJB1, CALR, ACTR2, TMSB4X, ARHGDIB, TMEM9, ACTN1, ANKHD1, IQGAP1, FLOT1, RAN, SERPINF2, PSMB3, RPL7, GNAI3, PSMA3, VIM, ST13, ALYREF, TFRC, CASP14, ACTN4, SNX3, ITGB3, CD36, CLU, SDCBP, SLC43A3, LGALS3BP, GYPA, RAB5C, HRNR, APOM, ANXA5, CD44, HBE1, TPI1, STX7, ESCO2, RAB5B, SLC7A5, H2BC12, H4C1, G6PD, ANXA7, AFM, PSMA6, ATP2B4, PRTN3, ITGB1, RPL12, VAMP3, EEF2, PTMA, PGD, HSPA9, TLN1, HBA1, H2AC6, EPB42, ALDOC, MYH9, PYGL, CDC50A, ATP6V0D1, ALDOA, STX8, SLC2A1, PRDX2, PDCD6IP, PRSS3, SELENBP1, ARPC2, APEH, ITIH2, SERPING1, RAB1B, SYNCRIP, CAPZB, ATP5F1B, ITGA4, SERPINB3, H1-5, CLCN3, HSPA1A, H1-2, MACROH2A1, TUBB, TM9SF2, RPL10, SFPQ, VPS35, SLC29A1, RNF11, ATP11B, LCN2, AHSP, ALAD, APOE, RAP1B, LTF, YWHAZ, RPS2, UBC, GNAS, HSPA8, WBP2
Column: 41598_2018_32386_MOESM6_ESM.xlsx-Sheet1-Unnamed_0
Caption: were found among the 50 most abundant proteins (Supplementary Fig. S4 and Supplementary Table **S5**)  Supplementary Table S5

Genes (365): CLTC, ITGA4, NAP1L4, JUP, PTPRA, LRP1, RHCE, PSMA1, STX6, FECH, RBM15, SOD1, TXN, H3C15, RHOG, HSP90AB1, LTF, CD36, ARHGDIB, SERPINF1, DNAJB4, NUCLEOLIN, TMBIM1, ALDOC, PSMA3, DSP, ANXA11, CD5, SERINC1, AZU1, YWHAE, B2M, CSE1L, HRNR, PSMB3, RNH1, EEF1A1, CLU, ITGB2, GNAI2, ATRN, ATP6V0A1, TMSB4X, ANKHD1, STOM, TPI1, WBP2, H2AC21, SERPING1, H4C1, AQP1, RAB10, ANXA1, EPB41, RPS19, HDGF, AHSP, ATP1B3, WDR1, SBSN, PNP, FLG2, PSMB5, PSMB1, RAB35, LGALS3BP, EWSR1, YWHAQ, RAB14, KEL, H2BC12, CAT, CDC50A, GAPDH, ST13, PRSS3, H2AZ1, CYBB, RAB11B, STX8, LCK, ANK1, SERPIND1, ABCB6, LCN2, TALDO1, PFN1, GNAS, TM9SF2, HBM, MVP, SMIM1, VAMP7, ILF2, SNRPD1, SDCBP, SLC43A3, PRSS1, RAP1B, AZGP1, SYNCRIP, LAMTOR1, PSMA6, TGM3, GYG1, CA2, PSMA4, ACTN4, S100A7, PPBP, LTA4H, ACTC1, HSPA5, PGD, RAB7A, HSP90AA1, RILP, HSPA8, H2AC20, GYPA, APOE, SYNGR2, RAB5B, DSC1, CDC42, SERPINB3, CLCN3, RAB1A, ACTB, RPL18, APOC3, FN1, RPL10, ARPC4, RHAG, BLVRB, PRTN3, RAB1B, ITIH2, SPRR2E, ANXA6, G6PD, SRSF2, RETN, GNAI3, HLA-C, ATP2B4, CAMP, BROX, SLC29A1, PSMA5, VPS35, AFM, PPIA, TMEM9B, SERPINB1, LDHB, SLC4A1, ENO1, PSMA2, AHSG, PYGL, GNB1, PTPRC, FAM234B, CAP1, YBX1, BCAM, SNRPD2, KLKB1, DNAJC5, SLC43A1, MYH9, SNRPE, CAPZB, STX7, ITGAM, LDHA, RAN, HNRNPK, SLC2A3, TUBB, SLC30A1, HNRNPA2B1, NAPA, ALDOA, DEFA1, IDH2, PSMB6, LMNB1, CD44, ATP5F1A, VTI1B, SLC3A2, PTMA, RAB8A, ANXA3, CTSG, CSTA, TKT, FLOT2, ESCO2, H3C1, GDI2, SHROOM3, BSG, SNX3, ELANE, FERMT3, VIM, EHD1, F11R, RAC2, DNAJB1, ACTR3, OLFM4, SPN, ARPC1B, SLC40A1, LYZ, ACTBL2, APOM, RAB5C, UBC, VAMP8, GABARAPL2, MARCHF8, SELENBP1, GOLGA7, ATP11B, NHERF1, STX12, RPL15, CALM1, SLC7A5, S100A9, FLG, SH3BGRL3, PSMA7, SLC2A4, ANXA7, EZR, ATG9A, S100A12, MYO1G, HRG, RPL12, CR1, ITGB3, ATP6V0A2, RPL13, HBG1, GYPC, IQGAP1, RPS26, MNDA, BASP1, GC, CASP14, ITGA2B, H2AC6, HSPD1, HSPA9, FABP5, HBA1, HBG2, GPI, MACROH2A1, HPR, SPTB, HBD, RPL7, ATP5F1B, SERPINF2, ARPC2, SLC1A5, S100A8, HBB, H2BC11, ATP6AP1, HSPA1A, ALYREF, ERMAP, ALAD, CALML5, ATP7A, RAP1A, CD59, PSMB7, PRDX2, CDSN, DCD, DSG1, TLN1, MPO, RNF11, PGK1, SLC2A1, STEAP3, ARF5, PI4K2A, RPL3, FUS, HPX, HLA-A, HBE1, FLOT1, MSN, CD82, KPRP, SFPQ, M6PR, RACK1, FTL, GNB2, H3-3A, SLC11A2, VCP, LCP1, CA1, ITGB1, EEF2, ATP6V1B2, APEH, YWHAB, ACTN1, PDCD6IP, SFT2D2, HNRNPU, RAB8B, SLC6A9, BANF1, TMEM9, YWHAZ, PKM, ACTR2, RBMX, RPS2, PSMB4, TFRC, CPNE3, SERPINA4, CYBRD1, PRDX1, AMBP, H1-5, H1-2, ACTG1, ANXA5, FTH1, SNRPB, FLNA, EPB42, SEMA7A, CALR, SLC16A1, SLC2A2, RAB21, CORO1A, APOL1, SLC7A1, VAMP3, LAMP2, S100A6, ATP6V0D1
Column: 41598_2018_32386_MOESM2_ESM.xlsx-HuRex_proteome-Gene_Name; 41598_2018_32386_MOESM4_ESM.xlsx-total-Gene_Name
Caption: different from each other due to the intrinsic variability of such samples (Supplementary Table **S1**)  Supplementary Table S1

Genes (302): HBA1, HRNR, PSMB5, B2M, ACTB, KLKB1, MNDA, PFN1, CR1, CALML5, S100A6, RNH1, DSC1, H2AC20, H2AC6, LDHA, HBM, CSE1L, ALAD, RPL15, SNRPB, HNRNPU, FLOT2, ATP6V0A1, SLC4A1, H3C15, LTA4H, ACTBL2, ITGB2, SERPING1, YWHAE, SLC2A4, HBD, GYPA, VCP, PSMB1, RPL12, SDCBP, LTF, CA1, SH3BGRL3, TMSB4X, PSMB4, RPS26, HSPA9, ABCB6, RBMX, S100A8, AMBP, SYNGR2, FABP5, ALDOC, AZU1, NHERF1, CORO1A, RAB5C, SERINC1, SLC16A1, EZR, SNRPD2, CD82, CALR, ATP6V0D1, FTL, BROX, OLFM4, SLC7A5, CLU, ACTG1, PRDX1, BSG, RAB14, HSPA8, TMBIM1, JUP, PSMA7, MACROH2A1, GNB1, GC, TLN1, H1-5, DNAJB1, ACTR2, PTPRA, RAB35, HSPD1, GOLGA7, ANXA6, H3-3A, ACTC1, CAMP, ATP6AP1, RPL7, ARF5, ARPC2, RAB10, PTPRC, LCK, CD36, TXN, ACTR3, RAB5B, DCD, MVP, BLVRB, ITGA4, SMIM1, ITIH2, LDHB, PKM, FN1, PTMA, LAMP2, TKT, ATP5F1B, ANXA1, YWHAB, GAPDH, ATP5F1A, H4C1, ATRN, CASP14, DSG1, RAC2, RPS19, CDC42, HSP90AA1, PGD, ALYREF, H2BC11, GNB2, ANXA3, ALDOA, TM9SF2, CA2, MPO, SPN, AFM, PSMA5, NUCLEOLIN, CAP1, SNRPE, SLC2A3, S100A12, CTSG, FLOT1, STX7, H3C1, MSN, HSPA1A, RAB21, FLG2, GNAI3, RNF11, APOC3, S100A9, LCN2, APOM, SFT2D2, EEF1A1, RAB1B, ITGB1, PRTN3, ST13, WDR1, NAPA, CD59, SERPINA4, IDH2, CLTC, H2BC12, DNAJB4, CSTA, PGK1, RAP1A, S100A7, SLC1A5, ANXA7, VAMP7, SNX3, FERMT3, CAPZB, ATP1B3, SRSF2, PSMB3, PNP, GNAI2, SERPIND1, RAB1A, BASP1, BCAM, H2AC21, HNRNPA2B1, GNAS, PRDX2, LAMTOR1, HBE1, CAT, PSMA4, DEFA1, PPBP, SFPQ, GPI, TGM3, SERPINF1, LGALS3BP, CPNE3, VPS35, ARHGDIB, RAB8B, PSMB6, ITGA2B, ELANE, ANXA11, PDCD6IP, GYG1, PSMB7, MYO1G, PRSS3, ITGB3, CYBRD1, TPI1, HDGF, HPX, BANF1, VAMP8, SBSN, YWHAZ, RAP1B, AHSG, STOM, ILF2, SERPINB3, CD44, IQGAP1, ARPC4, EHD1, AQP1, VTI1B, APEH, SELENBP1, PYGL, EEF2, TFRC, GDI2, MYH9, FTH1, PSMA1, ITGAM, PPIA, RPS2, YWHAQ, SOD1, TUBB, F11R, LCP1, RAB8A, HBB, SERPINB1, VIM, ATP6V1B2, SERPINF2, CDSN, RACK1, YBX1, RETN, LYZ, PRSS1, HRG, PSMA3, HLA-C, DNAJC5, APOL1, RAN, UBC, ACTN4, HBG2, RAB11B, ENO1, KPRP, RAB7A, PSMA2, STX12, APOE, SLC2A1, H2AZ1, SLC3A2, ANXA5, DSP, AZGP1, RPL3, TALDO1, ARPC1B, HNRNPK, RHOG, HSP90AB1, HSPA5, HPR, PSMA6, G6PD, ACTN1, FLNA
Column: 41598_2018_32386_MOESM2_ESM.xlsx-ER_or_secreted-Gene_Name
Caption: different from each other due to the intrinsic variability of such samples (Supplementary Table **S1**)  Supplementary Table S1

Genes (193): YWHAE, HBG2, ACTC1, SLC40A1, ANXA7, GC, HSPA1A, PPIA, RAB14, FLNA, RAP1B, TLN1, SNRPE, RPL10, AHSP, CLU, PSMB4, ATP6V0A1, RHOG, ALDOC, ACTG1, DSG1, GNAI2, CORO1A, RPS26, PSMA4, IQGAP1, LCP1, S100A6, CAPZB, RPL3, FTL, ACTN1, ARPC2, TKT, VPS35, ABCB6, ANXA3, YWHAQ, RAB10, BLVRB, CASP14, PFN1, SOD1, STX6, B2M, ARHGDIB, PYGL, ACTR3, RPL15, EEF2, TALDO1, TMSB4X, ACTB, CA2, HSP90AB1, TPI1, PRDX1, ALAD, VAMP3, PSMA7, S100A12, HBE1, PSMA3, VIM, HBD, MYH9, PRTN3, EPB41, FABP5, DNAJB1, VAMP8, GNAS, GABARAPL2, RAB11B, MSN, SNX3, RAB1A, LCN2, RAB1B, HSP90AA1, PSMB6, GDI2, RPL13, SRSF2, LDHA, H2BC12, CDC42, YWHAB, RAB7A, RAN, ALDOA, PSMB1, RAB35, ALYREF, LCK, RAP1A, S100A9, SLC2A4, RACK1, UBC, VCP, RAB21, CPNE3, GNB1, ARPC4, CALR, DNAJB4, CSTA, LRP1, ATP7A, S100A8, S100A7, CSE1L, PSMB3, PSMA2, NAPA, ANXA1, SDCBP, CLTC, EZR, ANXA5, PRDX2, IDH2, PKM, RPL18, RNH1, VTI1B, PDCD6IP, RPS2, WDR1, RPL7, HSPA8, ST13, CD44, SNRPD1, HBA1, CA1, ENO1, APEH, PGK1, ACTN4, RILP, PNP, YBX1, PSMB7, MVP, LTA4H, FLG, ARPC1B, PTMA, SNRPB, FTH1, BANF1, PSMB5, PI4K2A, SPTB, SLC3A2, PSMA6, RPS19, SLC7A5, SELENBP1, RAB8A, HSPD1, RAC2, TXN, PGD, GYG1, HBG1, CAT, GNB2, LDHB, PSMA1, ACTR2, YWHAZ, ATP6V1B2, JUP, STOM, G6PD, SLC2A1, STX8, SPRR2E, ANK1, HBM, H2BC11, SNRPD2, PSMA5, GAPDH, ANXA11, RPL12, GPI, EEF1A1, HBB
Column: 41598_2018_32386_MOESM2_ESM.xlsx-Cytosol-Gene_Name; 41598_2018_32386_MOESM4_ESM.xlsx-cytosol-Gene_Name
Caption: different from each other due to the intrinsic variability of such samples (Supplementary Table **S1**)  Supplementary Table S1

Genes (179): SLC29A1, ITGB2, ITGA2B, VIM, TFRC, GAPDH, ATP7A, SLC3A2, EEF2, SMIM1, RAB5C, FLG, ITGAM, SERINC1, ATP11B, ANXA1, SLC7A1, RHCE, ATRN, JUP, GYPA, CYBRD1, RACK1, EEF1A1, RHOG, GNAS, ACTN1, ANXA7, LAMP2, EPB42, DSG1, SPN, EZR, STX8, VAMP8, SEMA7A, TGM3, SLC2A2, EWSR1, ARF5, CLCN3, CD59, SLC30A1, PI4K2A, BASP1, CDSN, CA2, APOE, STEAP3, TLN1, GYPC, APOM, ITGA4, GNB1, SLC7A5, ATP6V0A2, HLA-A, HSPD1, SLC4A1, ATP5F1A, NHERF1, ENO1, RAB35, CAP1, RAB8A, LAMTOR1, DNAJB4, ERMAP, FLNA, GNAI3, ARPC2, CLTC, GPI, MSN, CR1, DNAJC5, F11R, AQP1, S100A12, EHD1, IQGAP1, OLFM4, UBC, LCK, ABCB6, RAB8B, S100A8, CPNE3, AMBP, RAB10, RAB5B, DSC1, ANXA3, BCAM, CD44, CD5, DSP, HSP90AB1, CDC50A, ATP5F1B, KLKB1, SLC1A5, CD36, HSP90AA1, FABP5, CAT, RAP1A, S100A6, M6PR, CSTA, PTPRA, HSPA8, ATP2B4, ITGB3, S100A9, FN1, ATP6V1B2, RAC2, STX7, AZGP1, RAB7A, RAP1B, CORO1A, ATP1B3, RHAG, ACTG1, CD82, CALR, ANK1, GNAI2, STX6, ATP6V0D1, CDC42, ANXA5, TM9SF2, SLC40A1, LRP1, FLOT2, SLC11A2, SHROOM3, STOM, HLA-C, SLC2A4, PRTN3, VAMP3, EPB41, ACTB, CTSG, SPRR2E, SLC6A9, ITGB1, CYBB, SDCBP, SLC2A1, MYO1G, BLVRB, SLC43A1, TMBIM1, MYH9, GNB2, HSPA5, HRNR, SLC16A1, HRG, G6PD, RAB14, NAPA, RAB21, SLC2A3, LCP1, PTPRC, FLOT1, BSG, SPTB, VAMP7, B2M, ATP6V0A1, KEL, PDCD6IP
Column: 41598_2018_32386_MOESM2_ESM.xlsx-Plasma_membrane-Gene_Name; 41598_2018_32386_MOESM4_ESM.xlsx-plasma_membrane-Gene_Name
Caption: different from each other due to the intrinsic variability of such samples (Supplementary Table **S1**)  Supplementary Table S1

Genes (163): PGD, CYBB, SH3BGRL3, S100A12, PPIA, RAC2, TPI1, APEH, SYNCRIP, SNRPB, ABCB6, EEF1A1, PSMB7, ACTG1, TXN, SLC11A2, RBM15, SRSF2, H2AZ1, HSPA5, S100A6, PSMA6, NAP1L4, H2AC21, CASP14, SLC2A1, PSMA2, LMNB1, S100A7, ACTB, ENO1, RPL15, MACROH2A1, PSMB6, H2AC20, RAN, PFN1, TMSB4X, PSMB5, SOD1, RPL3, H2BC11, H2AC6, SNRPD1, CTSG, GNAI3, CLU, RPS26, SDCBP, ATP6V0A1, YWHAB, PSMA1, YWHAZ, NUCLEOLIN, SELENBP1, DSP, MYH9, MNDA, EWSR1, BANF1, SFPQ, S100A9, ITGB3, HNRNPA2B1, FABP5, HNRNPU, PSMA3, FLG2, H2BC12, BLVRB, EPB41, SERPINB3, IQGAP1, GAPDH, ANXA7, LRP1, ATP7A, RAB8B, HSPA9, PSMA4, G6PD, RPS2, S100A8, SNRPE, ATP11B, HSPA8, SLC40A1, ALDOA, H3C1, ALYREF, ANXA1, RPS19, FLNA, FUS, BASP1, PSMB1, WBP2, LTA4H, ANK1, FTH1, EEF2, ATP5F1B, FLG, TKT, PSMB4, RPL10, RPL7, JUP, MVP, HSPA1A, MPO, RBMX, H3C15, ANXA11, ALAD, TALDO1, SNRPD2, MSN, UBC, ESCO2, SLC30A1, RNH1, ACTN4, APOE, CSE1L, RETN, YBX1, RACK1, RNF11, ILF2, PSMA7, PSMB3, PSMA5, PKM, TUBB, YWHAE, GPI, RPL18, LTF, PNP, PRDX1, GNAI2, SLC3A2, VCP, H1-5, H4C1, STX6, HNRNPK, HDGF, AQP1, H3-3A, EZR, RPL13, CPNE3, HSP90AB1, HSP90AA1, AZGP1, DNAJB1, LDHA, H1-2, PTMA, HRNR, CALR
Column: 41598_2018_32386_MOESM2_ESM.xlsx-Nucleus-Gene_Name
Caption: different from each other due to the intrinsic variability of such samples (Supplementary Table **S1**)  Supplementary Table S1

Genes (72): RAB8A, IQGAP1, TLN1, MVP, CAPZB, LMNB1, CDC42, EZR, ALDOC, GNAI2, STOM, CASP14, ACTR2, SLC16A1, ACTG1, NHERF1, ARPC4, YWHAE, GYPC, PNP, ACTR3, ACTC1, LCP1, ACTN1, S100A9, ARPC2, ACTBL2, FLNA, LCK, EPB42, RILP, TUBB, PFN1, EEF1A1, DSP, S100A8, SDCBP, RAN, BASP1, ANK1, ACTN4, PSMA1, PDCD6IP, CAP1, SHROOM3, ANXA11, EPB41, TMSB4X, PSMB5, CORO1A, ARPC1B, GAPDH, SLC2A1, ACTB, GNAI3, HSPA1A, MYH9, FERMT3, CLTC, FLOT1, JUP, S100A12, SPTB, SLC4A1, MYO1G, VIM, FLG, WDR1, ALDOA, HNRNPK, MSN, ARHGDIB
Column: 41598_2018_32386_MOESM2_ESM.xlsx-Cytoskeleton-Gene_Name
Caption: different from each other due to the intrinsic variability of such samples (Supplementary Table **S1**)  Supplementary Table S1

Genes (69): VTI1B, STX7, FTL, CDC50A, DEFA1, HRG, VAMP7, MNDA, FABP5, STOM, HSPA8, SDCBP, RAB5C, EEF1A1, ANXA6, GNB2, LYZ, CAT, TMEM9, RAB7A, LAMP2, ANXA1, TUBB, RAB14, S100A7, ATP6V0D1, RAP1B, VAMP8, M6PR, GNAI3, FTH1, MPO, HSP90AA1, VPS35, PRTN3, GYG1, HRNR, ACTR2, HSP90AB1, FLOT1, SOD1, ATP11B, TMBIM1, GNB1, CTSG, ELANE, RILP, DNAJC5, PI4K2A, CPNE3, ATP6V0A1, LAMTOR1, AZU1, ANXA11, CLTC, VCP, STX8, SLC11A2, ATP6V1B2, TMEM9B, GC, LRP1, CAP1, MARCHF8, GDI2, CYBRD1, SERPINB3, ATP6V0A2, RETN
Column: 41598_2018_32386_MOESM2_ESM.xlsx-Lysosome-Gene_Name
Caption: different from each other due to the intrinsic variability of such samples (Supplementary Table **S1**)  Supplementary Table S1

Genes (67): RAB8A, ATP6V0A2, TM9SF2, VTI1B, B2M, EZR, TMBIM1, RAB11B, STX12, CLCN3, SLC2A4, RAB35, RAB14, ANXA6, VAMP3, ATP6AP1, EHD1, APOE, APOC3, FLOT1, SNX3, ATP7A, RILP, RAB1A, VAMP8, ATP11B, LAMTOR1, VPS35, CLTC, RAB5C, STX6, TFRC, RNF11, STX7, RAB5B, RAB21, HLA-C, HSPD1, LAMP2, FLOT2, TMEM9, M6PR, MARCHF8, PI4K2A, ATP6V0D1, HLA-A, ARPC2, HRG, CORO1A, TMEM9B, SLC11A2, RAB10, RAP1A, RAB7A, ANXA1, HSPA8, STEAP3, ATG9A, RAB8B, ITGB1, VAMP7, STX8, ATP6V0A1, RAN, ABCB6, UBC, LRP1
Column: 41598_2018_32386_MOESM2_ESM.xlsx-Endosome-Gene_Name
Caption: different from each other due to the intrinsic variability of such samples (Supplementary Table **S1**)  Supplementary Table S1

Genes (52): CALR, PI4K2A, RAB21, AHSG, GOLGA7, SLC2A1, HLA-A, APOE, GNAS, CLCN3, VTI1B, CDC42, VAMP7, CAT, STX8, GABARAPL2, ESCO2, ATG9A, ATP7A, RAB7A, HLA-C, LAMP2, CD36, CD44, ARF5, SLC30A1, RAB1A, GNAI3, ATP11B, TMBIM1, RAB8A, DEFA1, ATP6V0A1, SPTB, BSG, CLU, VAMP3, STX6, SLC2A4, CDC50A, CLTC, RAB10, NAPA, ABCB6, SLC11A2, M6PR, RAB14, B2M, RAB1B, STX12, CD59, CYBB
Column: 41598_2018_32386_MOESM2_ESM.xlsx-Golgi_apparatus-Gene_Name
Caption: different from each other due to the intrinsic variability of such samples (Supplementary Table **S1**)  Supplementary Table S1

Genes (45): ATG9A, ABCB6, ATP6AP1, RPL10, RAB10, HSPA5, RPL18, RAB1A, SLC30A1, HLA-C, VTI1B, FN1, CALR, SERPIND1, CAT, SERINC1, ATP7A, ANK1, APOE, APOL1, B2M, SDCBP, CLU, ITIH2, CDC50A, HSPA1A, S100A7, UBC, SYNCRIP, STX8, RAB14, RAB1B, RAB21, VCP, HLA-A, CYBB, AHSG, RHOG, ATP11B, CDC42, ANXA7, CD59, PDCD6IP, STOM, VAMP7
Column: 41598_2018_32386_MOESM2_ESM.xlsx-Endoplasmic_reticulum-Gene_Name
Caption: different from each other due to the intrinsic variability of such samples (Supplementary Table **S1**)  Supplementary Table S1

Genes (41): TXN, PI4K2A, MPO, HSPA5, RAB8B, RACK1, UBC, CLU, YWHAE, ABCB6, CPNE3, HSPA9, SLC16A1, HSP90AB1, RILP, YWHAZ, RAB35, PKM, ATP5F1B, RAB11B, PRDX1, ATP5F1A, LDHB, RAB1B, HSPD1, SLC11A2, ANXA6, YWHAQ, SOD1, YWHAB, ALDOC, OLFM4, DNAJC5, FECH, CAT, CYBB, STOM, IDH2, HSPA1A, ANXA1, BSG
Column: 41598_2018_32386_MOESM2_ESM.xlsx-Mitochondrion-Gene_Name
Caption: different from each other due to the intrinsic variability of such samples (Supplementary Table **S1**)  Supplementary Table S1

Genes (6): TKT, IDH2, SOD1, RAB8B, VIM, CAT
Column: 41598_2018_32386_MOESM2_ESM.xlsx-Peroxisome-Gene_Name
Caption: different from each other due to the intrinsic variability of such samples (Supplementary Table **S1**)  Supplementary Table S1

Genes (82): KRT6C, PON1, ORM1, TTR, F2, A1BG, CFH, APOA1, C8B, APCS, KRT17, SERPINA1, KRT32, CP, KRT5, APOA2, APOH, CPN2, KRT16, KRTAP13-1, KRT33B, SERPINC1, ITIH4, FGB, TF, C3, C1QB, C4BPA, KRT86, ALB, C6, APOC1, FGG, APOC2, KRTAP13-2, KRT2, C9, IGFALS, KRT9, C1R, KRT85, CD5L, PLG, KRT1, C7, SERPINA3, C2, SAA4, KRTAP3-1, KRTAP13-4, APOB, KRT80, KRT36, C1QC, KRT73, IGLL5, APOA4, APOD, C4A, VTN, KRT10, ORM2, HP, LPA, C4B, KRT6A, ITIH1, JCHAIN, KRT4, GSN, C5, KRT83, AGT, C1S, KRT31, KRT6B, A2M, KRT78, CFB, CFI, FGA, KNG1
Column: 41598_2018_32386_MOESM2_ESM.xlsx-potential_contaminants_removed-Unnamed_1
Caption: different from each other due to the intrinsic variability of such samples (Supplementary Table **S1**)  Supplementary Table S1

Paper: PMC6145868
